Paper: PMC2793118
Source: Rummagene, which extracts columns of genes from supplementary tables. Genes are given as human symbols even where the study used another organism, and not in the table's order.

Column: v1.xml-Table_2-Unnamed_3
Genes (7): GINS1, RGS6, ZCCHC14, CCDC85A, ZDHHC7, PCSK5, STK38
